Paper: PMC10163076
Gene lists read by software from the paper's tables and supplementary files (Rummagene). Names were converted to human gene symbols, whatever the organism studied; row order is not kept.

Column: 40615_2022_Article_1328.nxml--Gene
Caption: Table **5**  Mutated genes found in gastric cancer tumor samples from PRH (n = 5)PDL1-positiveTP53CDH1APCBRCA2CDC73PIK3CAPTEN
Genes (7): APC, BRCA2, CDC73, CDH1, PIK3CA, PTEN, TP53
